Paper: PMC6338785
Gene lists read by software from the paper's tables and supplementary files (Rummagene). Names were converted to human gene symbols, whatever the organism studied; row order is not kept.

Column: 41467_2018_8196_MOESM6_ESM.xlsx-Sheet1-Unnamed_5
Caption: mediating either activation or repression (or not responding) by GCs (Fig. 6a; Supplementary Data **3**)  Supplementary Data 3
Genes (96): PHGDH GIMAP8 GBF1 HBS1L SNTA1 RGL1 PPP2R2C PREPL CHIC2 MSRB1 SERINC3 BRD2 IER2 NKPD1 C1R MICAL1 RNF11 DIXDC1 MTCH2 CD160 MARK3 WNT5A TTN MECP2 CAT RABGGTB SCD AMPD3 FAM117B NXPE1 SLC19A2 MT2A LCN2 SMYD4 BAIAP2 SRPK2 FNTA OBSCN TXN ZFP36L1 IGFBP1 HERPUD1 IFNE PFKL MYO18A TPST2 COMT GLUL BIRC6 CYB561A3 CCL2 IDH1 PSMA6 RAB11A RNF10 VXN LAMA3 PMM2 CYP3A43 CPS1 NCOA1 ANP32E CKS1B RNASE2 B2M GH1 MEST HPS4 GNMT LCN6 MKNK2 ENAM DPEP1 UGCG SERPINA1 ATP2B3 ERC2 EDN1 ITSN1 PLA2G2E SMURF2 IL9R ATP6AP1 HSP90AB1 SLC38A4 RGL4 ENC1 HDAC7 ADH1C KRT6C PPP2R2A AS3MT FMOD PHLDA1 YIPF5 ADM
